Paper: PMC11816299
Source: Rummagene, which extracts columns of genes from supplementary tables. Genes are given as human symbols even where the study used another organism, and not in the table's order.

Column: bmjph-2-2-s001.pdf-5-C4
Genes (5): C9, C7, C6, C5, C12orf57
